Gene lists read by software from the paper's tables and supplementary files (Rummagene). Names were converted to human gene symbols, whatever the organism studied; row order is not kept.

Genes (9): AKR1B10, ARL14, ATP13A4, CTSE, CYP2C18, CYP2C19, KALRN, NHERF4, SMIM24
Column: 12885_2022_Article_9594.nxml--TCGA-STAD
Caption: the TCGA-STAD dataset, we found that 3224 genes were significantly related to AADAC (Table **1**)  AADAC-related genes in TCGA-STAD and GSE15459 (partial list)GeneKCTD20EHBP1CAMSAP1CBX1CDYLRBFOX2PENKSNAP47MMDBOLA3-AS1

Genes (10): CDCA4, CEL, CIZ1, HMGB3, MZT1, PHF19, RAD23B, RFC2, SET, SLC7A5
Column: 12885_2022_Article_9594.nxml--Unnamed_3

Genes (10): ADH1C, AKR1B10, BCL2L14, CTSE, CYP2C18, CYP2C9, GSTA1, SLC9A2, TFF1, VSIG1
Column: 12885_2022_Article_9594.nxml--Unnamed_6

Genes (9): CAMSAP1, CBX1, CDYL, EHBP1, KCTD20, MMD, PENK, RBFOX2, SNAP47
Column: 12885_2022_Article_9594.nxml--Unnamed_9

Paper: PMC9178847
